Gene lists read by software from the paper's tables and supplementary files (Rummagene). Names were converted to human gene symbols, whatever the organism studied; row order is not kept.

Genes (1263): AARS1 AATF ABCD3 ABCF1 ABHD14B ABR ACAT1 ACIN1 ACLY ACO2 ACTB ACTL6A ACTN4 ACTR1A ACTR2 ACTR3 ADAMTSL2 ADAR ADGRB3 AGK AHCY AHNAK AHSA1 AIFM1 AIMP1 AIMP2 AIP AK2 AKAP17A AKAP8L ALB ALDH16A1 ALDOA ALYREF ANKRD26 ANP32B ANTKMT ANXA1 ANXA2 ANXA4 ANXA7 AP2A1 AP2B1 AP3B1 AP3D1 APEX1 AQR ARCN1 ARGLU1 ARHGAP4 ARHGAP45 ARHGAP9 ARHGEF1 ARHGEF2 ARHGEF28 ARHGEF40 ARHGEF6 ARID1A ARL1 ARMC6 ARPC2 ARPC3 ARRB1 ARRDC1 ASF1A ASF1B ASH2L ASNS ASS1 ATAD3A ATAD3B ATIC ATL3 ATP1A1 ATP23 ATP2A2 ATP5F1A ATP5F1B ATP5F1C ATP5F1D ATP5PD ATRX ATXN10 AZU1 BAG2 BAG6 BAIAP2 BANF1 BCAR1 BCAS2 BCCIP BCLAF1 BDH1 BIRC5 BOLA2B BOP1 BRK1 BTAF1 BTBD9 BTF3 BUB3 C1QBP C1R C2CD5 C3 C4B_2 CAAP1 CACTIN CACYBP CAD CALM3 CALML3 CALML5 CALR CAND1 CANX CAP1 CAPG CAPRIN1 CAPZA1 CAPZB CASP1 CASP14 CAT CBFB CBX3 CBX5 CCAR2 CCDC124 CCDC47 CCNK CCR7 CCT2 CCT3 CCT4 CCT5 CCT6A CCT7 CCT8 CD2BP2 CDC123 CDC37 CDC42 CDC5L CDC73 CDK1 CDK11B CDK6 CEBPZ CENPV CEP170 CEP350 CES1 CFL1 CGAS CGGBP1 CHAF1B CHAMP1 CHCHD3 CHD4 CHERP CHMP4B CIAO1 CLASP1 CLIC1 CLTA CLTC CLUH CMAS CNP COA5 COA7 COL16A1 COLEC10 COMT COPA COPB1 COPB2 COPE COPG1 COQ5 COQ8A CORO1A CORO1C CORO7-PAM16 COX5A COX6B1 COX7A2 COXFA4 CP CPNE1 CPNE2 CPSF1 CPSF2 CPSF3 CPSF4 CPSF6 CPSF7 CPT1A CPVL CREB1 CS CSDE1 CSE1L CSK CSNK2A1 CSNK2B CSTB CSTF1 CSTF2 CSTF2T CSTF3 CTBP1 CTBP2 CTCF CTNNBL1 CTPS1 CTR9 CTSC CTSD CTSG CUL3 CUL5 CWC15 CWF19L2 CYC1 CYFIP1 DARS1 DAXX DCD DDB1 DDOST DDRGK1 DDX1 DDX17 DDX18 DDX21 DDX23 DDX24 DDX27 DDX39A DDX3X DDX3Y DDX41 DDX46 DDX5 DDX50 DDX51 DDX6 DDX60 DECR1 DECR2 DEF6 DEK DGKA DGKZ DHCR24 DHX15 DHX9 DIAPH1 DIDO1 DIMT1 DIP2B DKC1 DLD DNAH17 DNAH5 DNAJA1 DNAJA2 DNAJA3 DNAJB11 DNAJC21 DNAJC3 DNAJC7 DNAJC8 DNAJC9 DNM1L DNM2 DOCK10 DOCK2 DOCK8 DPM1 DPP3 DPY30 DPYSL2 DSC1 DSG1 DSP DUS3L DUT DYNC1H1 DYNLL1 EBNA1BP2 ECHDC1 ECHS1 ECPAS EDC4 EEF1A1 EEF1B2 EEF1D EEF1G EEF2 EEFSEC EFTUD2 EHD4 EIF1AY EIF2S1 EIF2S2 EIF2S3 EIF3A EIF3B EIF3CL EIF3D EIF3E EIF3I EIF3K EIF3L EIF3M EIF4A1 EIF4A3 EIF4B EIF4E EIF4G1 EIF4H EIF5A2 EIF5AL1 EIF5B EIF6 ELANE ELAVL1 ELMO1 ELMO2 ELOA ELOB ELOC ELP2 EMG1 ENO1 ENY2 EPB41 EPB41L2 EPB41L3 EPRS1 ERBIN ERCC3 ERH ERLIN1 ERP29 ERP44 ESYT1 ESYT2 EZR FABP5 FADS2 FAM133B FAM91A1 FARSA FASN FAU FBL FCGR1A FDPS FERMT3 FGB FGG FGL2 FH FHL3 FIP1L1 FKBP4 FKBP8 FLG2 FLII FLNA FLNB FMNL1 FMR1 FN1 FRG1 FSCN1 FTSJ3 FUBP1 FUS FXR1 G6PD GALK1 GAPDH GART GCDH GCLM GCN1 GDI2 GEMIN4 GGCT GIT2 GLG1 GLUD1 GLYR1 GMFG GMIP GMPS GNAI2 GNAI3 GNB1 GOLGA3 GORAB GPATCH4 GPX7 GRB2 GRN GRWD1 GSN GSTP1 GTF2B GTF2E1 GTF2H2 GTF2H3 GTF2H4 GTF2I GTPBP2 H1-5 H4C16 HADHA HADHB HAT1 HAUS1 HBA2 HBS1L HCFC1 HCLS1 HDAC1 HDGF HDHD2 HEATR3 HELLS HGH1 HINT1 HMCN1 HMMR HNRNPA1 HNRNPA2B1 HNRNPA3 HNRNPC HNRNPD HNRNPF HNRNPH1 HNRNPH2 HNRNPK HNRNPL HNRNPM HNRNPR HNRNPU HNRNPUL1 HOMER3 HOXA10 HPSE HRNR HSD17B10 HSP90AA1 HSP90AB1 HSP90B1 HSPA14 HSPA1B HSPA4 HSPA5 HSPA8 HSPA9 HSPB1 HSPD1 HSPH1 HUWE1 IARS1 IDH2 IGBP1 IGF2BP2 IGF2R IK IKBIP IKBKG IKZF1 IKZF4 IKZF5 ILF2 ILF3 ILKAP IMMT IMP3 IMP4 IMPDH2 INTS10 INTS13 INTS3 IPO4 IPO5 IPO7 IPO9 IQGAP1 IRF2BP2 IRF8 ISY1 ITIH3 ITPA IWS1 JAK1 JMJD4 JUP KARS1 KCTD10 KEAP1 KHDRBS1 KHSRP KIF14 KIF2A KIF2C KIFC1 KPNA1 KPNA3 KPNA4 KPNB1 KRABD2 KRI1 LANCL1 LARP1 LARP4 LARS1 LBR LCP1 LDHA LDHB LEO1 LGALS1 LGALS7B LMNA LMNB1 LMNB2 LONP1 LPCAT1 LRP1 LRPPRC LRRC47 LRRC59 LSM2 LSM5 LSM7 LSM8 LUC7L3 LUZP1 LYAR LYPLA1 LYZ MAGOHB MAGT1 MALSU1 MAP1S MAP7D1 MAT2A MAX MCM2 MCM3 MCM4 MCM5 MCM6 MCM7 MCMBP MCTS1 MDH1 MDH2 MDN1 MED22 MEPCE METAP1 METAP2 METTL13 METTL17 MFAP1 MGAT2 MICAL1 MICOS13 MICU1 MICU2 MIOS MKI67 MMS19 MOGS MORF4L1 MPHOSPH10 MPP1 MRM3 MRPL39 MRPL4 MRPL46 MRPL49 MRPL50 MRPS22 MRPS27 MRPS28 MRPS30 MSH2 MSL3 MSN MT-CO2 MTCH2 MTDH MTHFD1 MTHFD2 MTREX MYBBP1A MYCBP2 MYH9 MYL12B MYL6 MYO1F MYO1G NAA15 NAA50 NAP1L1 NAP1L4 NARS1 NAT10 NCAPD2 NCAPG NCAPH NCBP1 NCLN NCOA3 NDUFA5 NDUFAB1 NDUFB10 NDUFS1 NDUFS2 NDUFS3 NEDD9 NF2 NFS1 NFYA NGDN NIFK NIPSNAP2 NNT NOB1 NOC2L NOC4L NOL10 NOL6 NOLC1 NOM1 NOMO2 NONO NOP14 NOP2 NOP56 NOP58 NPM1 NSDHL NSF NSRP1 NSUN2 NSUN4 NSUN5 NTPCR NUBP2 NUCLEOLIN NUDC NUDCD1 NUDT21 NUMA1 NUP107 NUP155 NUP160 NUP54 NUP62 NUP93 OGT OPA1 OSBPL7 OSBPL8 OTUB1 P4HA1 P4HB PA2G4 PAF1 PAICS PAK1IP1 PAK2 PARK7 PARP1 PAXBP1 PBDC1 PCBP1 PCBP2 PCF11 PCK2 PCM1 PCMT1 PCMTD1 PCNA PCYT1A PDCD11 PDCD4 PDCD6 PDCD6IP PDE4DIP PDIA3 PDIA4 PDIA6 PDLIM1 PDS5B PEBP1 PELO PELP1 PES1 PFAS PFKL PFKP PFN1 PGAM1 PGAM5 PGD PGK1 PGPEP1 PHB1 PHB2 PHF20L1 PHF3 PHF6 PHGDH PIK3AP1 PIP PKM PKP1 PLAA PLCB3 PLCG2 PLEC PLEKHO1 PLG PMVK PNN PNP POLD3 POLDIP2 POLR1G POLR2A POLR2B POLR2C POLR2D POLR2E POLR2F POLR2G POLR2H POLR2I POLR2L PPA1 PPHLN1 PPIA PPIB PPIE PPIF PPIG PPIH PPIL1 PPIL2 PPIL3 PPL PPM1G PPP1CA PPP1CB PPP1R10 PPP2R1A PPP2R2A PPP3CA PPP6C PPP6R1 PQBP1 PRC1 PRDX1 PRDX2 PRDX3 PRDX6 PRKCI PRKDC PRMT1 PRMT5 PRP4K PRPF19 PRPF31 PRPF38A PRPF38B PRPF4 PRPF40A PRPF6 PRPF8 PRPS1 PRSS57 PRTN3 PSAT1 PSD4 PSIP1 PSMA3 PSMA4 PSMA5 PSMA6 PSMC3 PSMC4 PSMC5 PSMD11 PSMD14 PSMD2 PSMD4 PSMD8 PSME1 PSME2 PSME3 PSPC1 PTBP1 PTGES3 PTMA PTPN11 PTPN13 PUF60 PWP1 PYCARD PYCR3 PYGL QSOX1 RAB11FIP5 RAB3GAP1 RABL3 RAC2 RACK1 RAD23B RAD50 RAD51AP2 RAE1 RALY RAMAC RAN RANBP1 RANBP2 RANBP9 RANGAP1 RARS1 RASA3 RB1 RBBP4 RBBP5 RBBP6 RBBP7 RBM14 RBM15 RBM17 RBM22 RBM25 RBM26 RBM39 RBM6 RCC2 RDH13 RDX RECQL RFC2 RFC3 RFC5 RIF1 RING1 RIOX1 RIOX2 RLIM RNASEH2C RNASEL RNF138 RNF2 RNH1 RNPEP RNPS1 RPL10 RPL10A RPL11 RPL12 RPL13 RPL13A RPL14 RPL15 RPL18 RPL18A RPL19 RPL22 RPL22L1 RPL23 RPL23A RPL24 RPL27A RPL28 RPL29 RPL3 RPL30 RPL31 RPL32 RPL38 RPL4 RPL5 RPL6 RPL7 RPL8 RPLP0 RPLP2 RPN1 RPN2 RPRD1A RPRD1B RPRD2 RPS11 RPS12 RPS13 RPS14 RPS15A RPS18 RPS2 RPS23 RPS24 RPS26 RPS27A RPS3 RPS3A RPS4X RPS5 RPS6 RPS7 RPS8 RPS9 RPSA RRM1 RRM2 RRP1 RRP12 RRP1B RSBN1 RSBN1L RSL1D1 RSRC1 RTCB RTF1 RTL3 RTRAF RUVBL1 RUVBL2 S100A11 S100A6 S100A7 S100A8 S100A9 SACK1D SAFB SAMD1 SAMHD1 SAP18 SAP30BP SART1 SBSN SCAF11 SCAF8 SCFD1 SCIN SCO2 SDC2 SDCBP SDF2 SDF2L1 SDHA SDHB SEC13 SEC16A SEC23B SEC24C SEC63 SEH1L SEMA3A SERBP1 SERPINB12 SERPINB3 SERPINB4 SERPINH1 SETD5 SF1 SF3A1 SF3A2 SF3A3 SF3B1 SF3B2 SF3B3 SF3B4 SF3B5 SF3B6 SFN SFPQ SFXN1 SFXN3 SH2D3C SHMT2 SKA3 SKIC8 SKP1 SLC1A5 SLC25A11 SLC25A13 SLC25A15 SLC25A3 SLC25A5 SLC25A6 SLC3A2 SLK SMAD2 SMARCC2 SMARCE1 SMC1A SMC2 SMC3 SMC4 SMNDC1 SMU1 SNIP1 SNRNP200 SNRNP40 SNRPA1 SNRPB2 SNRPD1 SNRPD3 SNRPE SNRPF SNRPG SNU13 SNW1 SNX1 SNX2 SNX27 SNX5 SNX6 SNX9 SON SP3 SPAG5 SPART SPI1 SPOUT1 SPRR3 SPTAN1 SQOR SQSTM1 SRM SRP14 SRP68 SRP72 SRP9 SRPK1 SRPK2 SRPRA SRPRB SRRM1 SRRM2 SRRT SRSF1 SRSF11 SRSF3 SRSF7 SRSF9 SS18L2 SSB SSR1 SSR4 SSRP1 STEEP1 STING1 STIP1 STK10 STK4 STOML2 STRAP STRN STT3A STT3B STX17 SUB1 SUCLA2 SUCLG1 SUPT16H SUPT4H1 SUPT5H SUPT6H SYF2 SYMPK SYNCRIP SYNE3 TAF10 TAF5 TAF5L TAF6 TAF7 TAF8 TAGLN2 TALDO1 TAOK1 TAOK3 TARS1 TASOR TBCB TBL1XR1 TCEA1 TCERG1 TCOF1 TCP1 TDP2 TECR TERF2IP TFB1M TFB2M TFCP2 TFIP11 TFRC TGM3 THOC1 THOC2 THOC6 THRAP3 TIMM13 TIMM44 TIMM50 TIMM8A TIMM8B TIPRL TJP2 TKT TLN1 TM9SF3 TMA16 TMCO1 TMEM33 TMPO TNIP2 TNPO1 TNPO3 TOMM22 TOMM40 TOP2A TOP2B TOR1AIP1 TOX4 TPI1 TPM3 TPP1 TPP2 TPT1 TRA2A TRA2B TRADD TRIM21 TRIM28 TRIM29 TRIM41 TRIR TRMT112 TRMT2A TSLIG3B TSR1 TSR2 TSSC4 TTN TUBA1A TUBA4A TUBB TUBB4B TUBB6 TUBD1 TUBE1 TUFM TXLNA TXN TXNDC17 TXNDC5 TXNL4A TYK2 U2AF2 U2SURP UBA1 UBAP2L UBE2N UBL5 UBTF UBXN1 UCK2 UHRF1 UMPS UNC119B UNC45A UPF1 UPF2 UQCC2 UQCR10 UQCRC1 UQCRC2 UQCRFS1 UQCRH UQCRQ USF1 USO1 USP15 USP16 USP7 UTP14A UTP3 VARS1 VASP VAV1 VCP VDAC1 VDAC2 VDAC3 VIM VPS29 VPS35 VPS37B VWA8 WARS1 WDR1 WDR11 WDR12 WDR33 WDR36 WDR5 WDR6 WDR75 WDR77 WDR82 WDR83 WDR89 WWP2 XAB2 XPO1 XPOT XRCC5 XRCC6 YARS1 YBX1 YBX3 YWHAB YWHAE YWHAG YWHAQ YWHAZ ZBTB10 ZBTB11 ZBTB14 ZBTB7A ZC3H14 ZC3H15 ZEB2 ZFP91 ZNF143 ZNF207 ZNF292 ZNF414 ZNF598 ZNF787 ZNHIT2
Column: CB-007-D5CB00233H-s008.xlsx-IP-MS_Percent_total_of_protein-Description

Paper: PMC12550596
